Paper: PMC10940283
Source: Rummagene, which extracts columns of genes from supplementary tables. Genes are given as human symbols even where the study used another organism, and not in the table's order.

Column: 41467_2024_46172_MOESM4_ESM.xlsx-Fusion_Transcripts-HEK293_Replicate_1
Genes (15): ARID4B ASAP1 BOC FHOD3 GTPBP3 MB21D2 OTUD6B PCSK6 PDCD4 PRPF31 RBM34 SPATA6 TMEM184B VTA1 ZNF736

Column: 41467_2024_46172_MOESM4_ESM.xlsx-Fusion_Transcripts-Unnamed_1
Genes (11): ANO8 BAG2 CASP7 DMC1 FAM120B FGF12 KIAA1328 NMBR PRPF31 STEEP1 UMPS
